Paper: PMC11847713
Gene lists read by software from the paper's tables and supplementary files (Rummagene). Names were converted to human gene symbols, whatever the organism studied; row order is not kept.

Column: MGG3-13-e70011.nxml-TABLE_2-Gene; MGG3-13-e70011-s001.xlsx-Sheet1-Unnamed_3
Genes (15): USH2A, PRPF8, ALMS1, CNGA1, PROM1, BBS2, PRCD, RPGR, ADGRV1, EYS, PRPF31, CERKL, NR2E3, SPG11, RHO
